Source: Rummagene, which extracts columns of genes from supplementary tables. Genes are given as human symbols even where the study used another organism, and not in the table's order.

Genes (16): ATR, MSH2, CDH1, POLG, BRCA2, GNAS, CTNNA1, ATM, BRIP1, TP53, OGG1, ITGB7, FANCC, PARP3, FLCN, SBDS
Column: v1.xml-Table_2-Gene

Genes (15): CEBPZ, LTB4R2, TRAP1, SMUG1, GNAQ, RDM1, BUB1B, POLM, CHTF18, MCM3, RAD1, BCLAF1, CASP5, POLQ, NEIL1
Column: v1.xml-Table_3-Gene

Paper: PMC5659836
